Paper: PMC10318797
Gene lists read by software from the paper's tables and supplementary files (Rummagene). Names were converted to human gene symbols, whatever the organism studied; row order is not kept.

Column: fgene-14-1112251.pdf-0-IFNG-relevant_genes
Genes (23): KLHDC7B, IFNG, CD37, DEF6, GZMA, RAC2, CAMK4, PSMB8, HCST, FASLG, SPIB, PIM2, TESPA1, GZMM, IL12B, CCL22, SHISAL2A, CD2, CD1A, RELB, CCR7, ARMH1, ITGAL

Column: fgene-14-1112251.pdf-5-Immune_checkpoint
Genes (37): GFI1, CSF2, CXCL10, CXCL13, CCL8, CCL19, CR2, CD68, CD3E, CCL21, CXCL11, CCL3, CD3G, CXCR3, CCL5, CTLA4, IGSF6, IL10, HAVCR2, CCL4, FCER2, CCL20, CD163, CXCL9, ICOS, CD274, CCR5, CD38, CD200, CD4, CD40, FBLN7, CD5, CCL2, CD3D, CCL18, CD8A

Column: fgene-14-1112251.pdf-6-Immune_checkpoint
Genes (15): LAG3, STAT5A, TNFRSF17, PDCD1, TIGIT, SH2D1A, SDC1, TRAF6, MS4A1, SGPP2, TNFRSF18, IL1R1, IL1R2, IRF4, IL2RA
